Source: Rummagene, which extracts columns of genes from supplementary tables. Genes are given as human symbols even where the study used another organism, and not in the table's order.

Genes (8): DRD5, FUS, GCH1, GNAL, SGCE, SPR, TOR1A, WDR45
Column: ijms-24-10745.pdf-0-TUBB4A

Paper: PMC10341391
